Paper: PMC8170397
Gene lists read by software from the paper's tables and supplementary files (Rummagene). Names were converted to human gene symbols, whatever the organism studied; row order is not kept.

Column: Data_Sheet_1.DOCX-0-Alzheimer_s_disease_Frontotemporal_dementia_vascular_dementia_and_inherited_vasculopathy-related_genes_n_127
Caption: custom targeted exome sequencing panel of 200 neuro-degenerative disease-related genes as previously described (21) (**Supplementary Table 1**)  Click here for additional data file
Genes (21): CD33, CTC1, GFAP, NSF, SNCA, ACMSD, PTK2B, TARDBP, ERCC8, DYRK1A, TRIP4, USP25, OPTN, MRPL38, ASPA, GAK, ABCA7, DGKQ, KANSL1, RAB7B, IL23R

Column: Data_Sheet_1.DOCX-0-Alzheimer_s_disease_Frontotemporal_dementia_vascular_dementia_and_inherited_vasculopathy-related_genes_n_127_1
Caption: custom targeted exome sequencing panel of 200 neuro-degenerative disease-related genes as previously described (21) (**Supplementary Table 1**)  Click here for additional data file
Genes (19): EPHA4, ABCD1, RAB38, DYSF, INPP5D, GLA, RAI1, CELF1, NUCKS1, VPS13C, MS4A4A, SERPINE1, DLG2, CSF1R, TYROBP, KCTD2, GBA1, SPPL2B, TBK1

Column: Data_Sheet_1.DOCX-0-Alzheimer_s_disease_Frontotemporal_dementia_vascular_dementia_and_inherited_vasculopathy-related_genes_n_127_2
Caption: custom targeted exome sequencing panel of 200 neuro-degenerative disease-related genes as previously described (21) (**Supplementary Table 1**)  Click here for additional data file
Genes (21): LAMC2, CHCHD10, L2HGDH, MTHFR, ATP13A2, PRKN, ECHDC3, CYP11B2, VPS35, FBF1, REST, GRN, AUH, DNAJC13, SREBF1, TMEM106B, RIT2, UNC5C, GCH1, PAXIP1, ACE

Column: Data_Sheet_1.DOCX-0-Alzheimer_s_disease_Frontotemporal_dementia_vascular_dementia_and_inherited_vasculopathy-related_genes_n_127_3
Caption: custom targeted exome sequencing panel of 200 neuro-degenerative disease-related genes as previously described (21) (**Supplementary Table 1**)  Click here for additional data file
Genes (20): STBD1, CYP19A1, RIN3, PARK7, GSK3B, UPP2, GPNMB, BCKDK, NCAM2, FGB, ACOX1, SCARB2, LMNB1, TOMM40, ATXN2, LAMP3, CHMP2B, PICALM, DNAJC5, EIF2B1

Column: Data_Sheet_1.DOCX-0-Alzheimer_s_disease_Frontotemporal_dementia_vascular_dementia_and_inherited_vasculopathy-related_genes_n_127_4
Caption: custom targeted exome sequencing panel of 200 neuro-degenerative disease-related genes as previously described (21) (**Supplementary Table 1**)  Click here for additional data file
Genes (20): BIN1, VCP, HEXA, STK39, BST1, NEDD9, PLP1, TP63, RUNX1, CHRNA9, SIPA1L2, LRRTM3, EIF2B2, LRRK2, DNAJC6, PINK1, ADAM10, FERMT2, CYP27A1, GUCY1A1

Column: Data_Sheet_1.DOCX-0-Alzheimer_s_disease_Frontotemporal_dementia_vascular_dementia_and_inherited_vasculopathy-related_genes_n_127_5
Caption: custom targeted exome sequencing panel of 200 neuro-degenerative disease-related genes as previously described (21) (**Supplementary Table 1**)  Click here for additional data file
Genes (19): WBP2, NLRP3, FUS, STX1B, EIF4G1, CCDC62, PLEKHM1, SLC2A13, HIP1R, CLU, APOC1, SIRT2, MC1R, HLA-DRA, EIF2B3, PLD3, MADD, TRIM47, EMSY

Column: Data_Sheet_1.DOCX-0-Alzheimer_s_disease_Frontotemporal_dementia_vascular_dementia_and_inherited_vasculopathy-related_genes_n_127_6
Caption: custom targeted exome sequencing panel of 200 neuro-degenerative disease-related genes as previously described (21) (**Supplementary Table 1**)  Click here for additional data file
Genes (19): CHCHD2, CYP2J2, ZCWPW1, CNTNAP2, MCCC1, EIF2B4, SLC17A5, TRIM65, FAM186A, HLA-DRA, SYT11, PM20D1, PRNP, MAN2B1, NME8, GAB2, HLA-DRB1, SLC41A1, APOE

Column: Data_Sheet_1.DOCX-0-Alzheimer_s_disease_Frontotemporal_dementia_vascular_dementia_and_inherited_vasculopathy-related_genes_n_127_7
Caption: custom targeted exome sequencing panel of 200 neuro-degenerative disease-related genes as previously described (21) (**Supplementary Table 1**)  Click here for additional data file
Genes (18): FAM47E, SLC45A3, SLC2A14, RAB25, COL4A2, NOTCH3, APP, CALHM1, TREM2, TMEM163, MAPT, HLA-DRB5, DARS2, INPP5F, COQ2, EIF2B5, PSAP, GALC

Column: Data_Sheet_1.DOCX-0-Alzheimer_s_disease_Frontotemporal_dementia_vascular_dementia_and_inherited_vasculopathy-related_genes_n_127_8
Caption: custom targeted exome sequencing panel of 200 neuro-degenerative disease-related genes as previously described (21) (**Supplementary Table 1**)  Click here for additional data file
Genes (19): SORL1, PSEN1, SLC7A4, HS3ST1, TMEM175, NXPH1, COL4A1, CASS4, RAB7A, GBE1, TREX1, CRAT, EPHA1, ITGA8, MMP16, MEF2C, FBXO7, DNMT1, ARSA

Column: Data_Sheet_1.DOCX-0-Alzheimer_s_disease_Frontotemporal_dementia_vascular_dementia_and_inherited_vasculopathy-related_genes_n_127_9
Caption: custom targeted exome sequencing panel of 200 neuro-degenerative disease-related genes as previously described (21) (**Supplementary Table 1**)  Click here for additional data file
Genes (19): MLC1, SMPD1, TMEM229B, GCDH, SQSTM1, TYMP, ARID5B, ITPKB, DSG2, ERCC6, PSEN2, CR1, FGF20, CD2AP, NYAP1, DDRGK1, HTRA1, NMD3, RAB29
